Paper: PMC5303240 (part 2 of 2)
Gene lists read by software from the paper's tables and supplementary files (Rummagene). Names were converted to human gene symbols, whatever the organism studied; row order is not kept.

Column: 12864_2017_3546_MOESM4_ESM.xlsx-diff_genes_array-Unnamed_24; 12864_2017_3546_MOESM4_ESM.xlsx-diff_genes_array-Unnamed_49
Genes (1951): AAMDC, AAR2, AASDHPPT, ABCA1, ABCC1, ABHD18, ABI1, ACADM, ACADSB, ACAP2, ACAT2, ACIN1, ACO1, ACOT4, ACOT6, ACOX2, ACP5, ACSF2, ACSL3, ACSL5, ACTA1, ACTA2, ACTB, ACTC1, ACTG1, ACTL6A, ACTR3, ACTR8, ADAM9, ADAMTS3, ADAMTS7, ADAMTSL3, ADD3, ADHFE1, ADIRF, ADISSP, ADM, ADNP, ADRM1, ADSL, AFF1, AFF2, AFF3, AFF4, AFTPH, AGA, AGGF1, AGO1, AGO2, AGPAT1, AGPAT5, AHCY, AHCYL1, AHCYL2, AIF1, AJUBA, AKAP11, AKAP12, AKAP13, AKAP5, AKAP7, AKAP8L, AKAP9, AKIRIN1, AKT1S1, AKTIP, ALCAM, ALDH1A2, ALG13, ALPL, AMD1, AMIGO2, ANAPC1, ANAPC11, ANAPC13, ANK3, ANKH, ANKHD1, ANKRD30BL, ANKRD9, ANP32E, ANXA1, ANXA4, AP1AR, AP1S1, AP2M1, AP3D1, APC, APCDD1, APH1A, APIP, APLN, APOA1, APOO, APPBP2, APPL1, AQP4, ARAF, ARF6, ARFIP1, ARGLU1, ARHGAP1, ARHGAP29, ARHGAP42, ARHGAP5, ARHGEF25, ARHGEF3, ARID1B, ARID2, ARID3A, ARID4A, ARID4B, ARIH1, ARIH2, ARL13B, ARL5A, ARMC1, ARPC1B, ARPC2, ARPC3, ARSA, ASAH1, ASH1L, ASPN, ASXL1, ATAD3A, ATF2, ATF3, ATL2, ATOSA, ATOX1, ATP13A3, ATP2A2, ATP2B1, ATP2B4, ATP5F1C, ATP5F1E, ATP5ME, ATP5MG, ATP5MK, ATP5PF, ATP5PO, ATP6AP2, ATP6V0A2, ATP6V1D, ATP8B1, ATPAF2, ATRX, ATXN2, ATXN7, ATXN7L1, AUH, AUNIP, AVPI1, B2M, B3GALNT1, B3GNT5, B3GNT9, B9D2, BABAM1, BAG1, BAIAP2L1, BANF1, BARX1, BAZ1B, BAZ2B, BBS10, BBS2, BBX, BCAP29, BCKDHA, BCKDK, BCL11A, BCL11B, BCL7C, BCLAF1, BECN1, BEND5, BEX1, BGN, BIRC2, BLTP1, BLTP3B, BMP4, BMPR1A, BMPR2, BNC1, BNIP3L, BOC, BOLA3, BPTF, BRD2, BRF2, BRI3, BRK1, BTAF1, BTBD7, BZW1, C12orf57, C1QB, C1QC, C1S, C1orf21, C1orf50, C2CD5, C3, C6orf62, CA2, CA3, CACNB3, CADM1, CADM2, CADPS2, CALD1, CALU, CAMK2A, CAMKMT, CAMTA1, CAND1, CAPG, CAPN2, CAPRIN2, CAPZA1, CAPZA2, CARHSP1, CARM1, CASD1, CASP3, CASP4, CASP6, CASP8AP2, CBFB, CBLL1, CBX3, CBX5, CCAR1, CCDC117, CCDC136, CCDC30, CCDC50, CCDC66, CCDC88A, CCN1, CCN2, CCNA2, CCNC, CCND3, CCNG1, CCNL1, CCNL2, CCNT2, CCNY, CCPG1, CCS, CCT6A, CD151, CD164, CD200, CD24, CD2AP, CD53, CD81, CDC123, CDC27, CDC50A, CDC5L, CDH1, CDH2, CDH23, CDHR4, CDK19, CDK4, CDK6, CDK7, CDKN1C, CEBPB, CEBPD, CELF2, CELSR1, CENPC, CENPF, CENPU, CENPW, CEP295, CEP70, CEP85, CETN3, CFAP90, CFI, CGGBP1, CHCHD10, CHCHD2, CHD1, CHD2, CHD6, CHD9, CHL1, CHN2, CHRD, CHRNA1, CHURC1, CIAO2B, CIRSR, CISD3, CIT, CITED1, CKS1B, CLDN11, CLIC5, CLIP1, CLIP3, CLK1, CLK4, CLTA, CLTC, CLU, CNEP1R1, CNIH4, CNOT12, CNOT6L, CNOT7, CNPY2, CNTNAP2, COA4, COG1, COG5, COL12A1, COL14A1, COL1A1, COL1A2, COL2A1, COL3A1, COL4A1, COL4A4, COL5A1, COL5A3, COL9A1, COMMD9, COPS2, COPS9, COX15, COX16, COX17, COX5B, COX6B1, COX7A2, COX7B, COX7C, COXFA4, COXFA4L3, CPEB2, CPEB4, CPNE2, CPSF3, CPSF6, CRABP1, CRABP2, CREB5, CREBZF, CREM, CRISPLD1, CRLS1, CROT, CRPPA, CRYZL1, CSDE1, CSNK1G3, CSNK2B, CSRP3, CSTF3, CSTPP1, CTBP2, CTDP1, CTSK, CTSS, CTSZ, CUEDC2, CUL1, CUL2, CUX2, CXADR, CXCL12, CXCL14, CXXC5, CYGB, CYP26B1, CYP2A13, CYP7B1, CYRIB, DAB2, DAD1, DAG1, DARS1, DCAF13, DCAF5, DCAKD, DCBLD2, DCHS1, DCLRE1A, DCTN6, DCUN1D1, DCUN1D4, DCUN1D5, DDHD1, DDIT3, DDOST, DDR1, DDX1, DDX10, DDX17, DDX3X, DDX46, DDX5, DEK, DEPDC1B, DGCR6L, DHDH, DHX15, DHX16, DHX29, DHX36, DHX9, DIABLO, DIMT1, DIO2, DIPK1B, DIPK2A, DKK1, DKK2, DLD, DLG5, DLX2, DLX4, DLX5, DNAJA1, DNAJB6, DNAJC10, DNAJC2, DNLZ, DNM1L, DNM3, DOK6, DOLPP1, DONSON, DPT, DPY19L1, DPY19L4, DPY30, DRAP1, DUSP11, DUSP5, DYNC1I2, DYNC1LI2, DYNC2H1, DYNLL2, DYNLT2B, DYRK2, E2F3, EBF1, EDRF1, EEF1A1, EEF1A2, EFCAB7, EFEMP1, EFNB1, EFNB2, EFR3A, EGFL6, EGFL7, EGFL8, EGFR, EGLN1, EGLN3, EHMT1, EI24, EIF2AK2, EIF2S3, EIF3E, EIF3L, EIF4A2, EIF4E, EIF4G1, EIF5, EIF5B, ELAVL1, ELK1, ELL2, ELN, ELOB, ELP2, EMC7, EMG1, EMP1, ENAH, ENC1, ENPEP, ENPP1, ENSA, EPCAM, EPHA3, EPHA4, EPS8, ERBB3, ERBIN, ERG, ERGIC2, ERI2, ESF1, ESRP1, ETF1, ETFBKMT, ETNK1, ETV1, ETV5, EVA1B, EWSR1, EXOC5, EXOSC1, EXT1, EZR, F3, FABP4, FABP5, FABP7, FAF2, FAM133B, FAM135A, FAM169A, FAM174A, FAM204A, FAM32A, FAM3C, FANCM, FAP, FASTK, FAT4, FAXC, FBLN1, FBLN5, FBN1, FBN2, FBXO11, FBXO25, FBXW4, FCF1, FCHO2, FDPS, FGD1, FGF13, FGFR2, FGFR3, FHIP2A, FHOD3, FIBIN, FIP1L1, FKBP14, FKBP1A, FKBP3, FKBP7, FKTN, FLAD1, FLI1, FLNB, FLRT2, FLRT3, FMOD, FMR1, FN1, FNBP1L, FNBP4, FNDC1, FNDC3A, FNDC3B, FNIP1, FOS, FOXC1, FOXC2, FOXJ3, FOXK2, FOXP4, FOXRED1, FRAS1, FREM2, FRMD4B, FRMD6, FRS2, FTH1, FUS, FXR1, FXYD1, FXYD3, FYTTD1, FZD1, FZD2, FZD4, FZD5, FZD7, FZD8, G3BP2, GABARAP, GABBR2, GABPA, GADD45B, GADD45GIP1, GAPDH, GAREM1, GAS7, GATC, GCHFR, GDI1, GEMIN6, GEMIN7, GFAP, GFM1, GGACT, GINS1, GJA1, GLG1, GLI2, GLI3, GLMP, GLRX5, GLS, GMFB, GMFG, GNA12, GNA14, GNAI1, GNAI2, GNAI3, GNAS, GNB2, GNG11, GNG2, GNL3, GNPNAT1, GOLGA4, GOLIM4, GOLPH3L, GOSR1, GPBP1, GPC6, GPI, GPM6A, GPR160, GPRASP2, GPRC5D, GPX8, GRB14, GRID1, GRIP1, GSE1, GSPT2, GSTM3, GSTO1, GTF2A2, GTF2H3, GUCY1B1, H1-0, H2AC16, H2AC18, H2AZ1, HACD2, HAPLN1, HAS3, HAT1, HAUS3, HBA1, HBB, HBM, HBS1L, HDAC5, HDDC2, HDGF, HDGFL3, HDHD2, HELLS, HERC1, HERC4, HEY2, HFE, HIF1A, HINT1, HINT3, HIPK2, HLA-A, HLA-DMB, HMBOX1, HMG20B, HMGA2, HMGB1, HMGXB3, HNRNPA0, HNRNPA2B1, HNRNPA3, HNRNPH3, HNRNPK, HNRNPM, HNRNPR, HOOK1, HOOK3, HPN, HPRT1, HPS3, HSBP1, HSD11B2, HSD17B7, HSF2, HSP90AA1, HSP90B1, HSPA13, HSPA1B, HSPA5, HSPA8, HSPA9, HSPE1, HSPG2, HSPH1, HYPK, IBSP, ID1, IFT20, IFT25, IFT46, IFT57, IFT80, IGF1, IGF1R, IGFBP3, IGFBP5, IGFBP6, IGFBP7, IGSF1, IL11RA, INO80C, INSIG2, INTS2, INTS6L, INTS8, IP6K2, IPO7, IQCK, IRAK1BP1, IREB2, IRF2BP2, IRF8, IRS1, IRS2, ISCA1, ISOC2, ITCH, ITGA2, ITGA6, ITGAV, ITGB3, ITM2A, ITPR1, ITPRID2, JADE3, JARID2, JDP2, JMJD1C, JUN, KANSL1L, KAT6B, KCNK1, KCNMA1, KCTD12, KDELR2, KDELR3, KDM1A, KDM5A, KHDC4, KHDRBS3, KIAA0408, KIAA0930, KIAA1217, KIAA2013, KIF26B, KIF3A, KIF5C, KLF12, KLF3, KLF4, KLF5, KLHDC3, KLHL5, KLHL9, KMT2C, KMT2E, KMT5B, KPNA2, KPNA4, KRAS, KREMEN1, KRR1, KRT13, KRT14, KRT8, KTN1, LAMTOR1, LAMTOR4, LAMTOR5, LAPTM5, LARP1, LARP7, LDHB, LDLR, LEMD3, LFNG, LGALS1, LGALSL, LGI4, LGR4, LHFPL2, LHX6, LIFR, LIN54, LIN7C, LIX1L, LMF2, LMNA, LMNB1, LOX, LPAR6, LPL, LRATD1, LRBA, LRFN5, LRIG1, LRIG2, LRP1, LRP6, LRRC17, LRRC20, LRRC70, LRRCC1, LRRFIP2, LRRN3, LSM5, LSM6, LTN1, LUC7L, LUC7L2, LUC7L3, LUM, LUZP1, LXN, LY96, LYPD6, LYRM1, LYRM2, MAB21L4, MACROH2A1, MAD2L1, MAF, MAF1, MALSU1, MAN1A2, MAOB, MAP1B, MAP2, MAP2K2, MAP3K2, MAP3K3, MAP3K4, MAP4K3, MAP4K5, MAP7D1, MAPK14, MAPK1IP1L, MAPK3, MAPK6, MAPK7, MARCHF5, MARCHF7, MARF1, MARK3, MARS2, MAT2B, MATN2, MATR3, MAZ, MBD1, MBD2, MBIP, MBNL1, MBNL2, MBNL3, MCAT, MCC, MCCC2, MCEE, MCM7, MCRIP2, MDK, ME1, MEA1, MED11, MED12, MED13, MED21, MED31, MED4, MEDAG, MEF2A, MEF2C, MEGF9, MET, METTL18, MEX3C, MFAP2, MGA, MIB1, MID1IP1, MIER1, MINK1, MIOS, MIS12, MKLN1, MKNK2, MLF1, MLF2, MLLT10, MMADHC, MMP14, MMP2, MN1, MOB1B, MON2, MPC2, MPDZ, MPV17L2, MPZL2, MRPL1, MRPL13, MRPL17, MRPL20, MRPL22, MRPL24, MRPL30, MRPL33, MRPL43, MRPL45, MRPL52, MRPL53, MRPS12, MRPS14, MRPS18C, MRPS21, MRPS28, MRPS34, MRPS9, MSH2, MSL1, MSTO1, MSX1, MSX2, MT2A, MTF2, MTG1, MTHFS, MUS81, MXD4, MYCBP2, MYDGF, MYL1, MYL11, MYL6B, MYL9, MYLK, MYNN, MYO1B, MYO5A, MYOF, MYOZ1, MYSM1, N4BP2, N4BP2L2, NAA15, NAA16, NAA20, NAA25, NAA38, NAA50, NAALADL2, NACA, NAGA, NAIP, NAP1L1, NARS1, NASP, NAT9, NBEA, NCAM1, NCBP2, NCK1, NCKAP1, NCOA1, NCOA7, NDFIP2, NDRG2, NDUFA1, NDUFA5, NDUFAF2, NDUFAF5, NDUFB2, NDUFB4, NDUFB5, NDUFB7, NDUFB8, NDUFC1, NEDD8, NEK2, NELL2, NEU1, NEXN, NFAT5, NFATC3, NFE2L2, NFIB, NGB, NIPBL, NKTR, NLN, NME2, NMNAT2, NOC3L, NOTCH2, NOTCH3, NOVA1, NPAS2, NPNT, NPTN, NR2F1, NR2F2, NR3C1, NRARP, NRBP1, NRIP1, NRP2, NRXN1, NRXN3, NSA2, NSD2, NSD3, NSMAF, NSRP1, NSUN5, NSUN6, NTAQ1, NTPCR, NTRK2, NUAK1, NUBP2, NUCKS1, NUCLEOLIN, NUDCD1, NUDT2, NUDT21, NUDT4, NUF2, NUFIP1, NUFIP2, NUMA1, NUP214, NUP37, NUP50, NUP54, NUP58, NUP93, NVL, NXPH2, OCA2, OCIAD1, ODF2L, OFD1, OGA, OGFOD3, OGT, OLFML3, ORC4, ORC6, OSGIN2, OST4, OSTC, OTUD4, OTUD6B, OXR1, P4HA2, PABIR1, PABPN1, PACS1, PACSIN3, PAIP1, PAK3, PALMD, PAM16, PAN3, PAPOLA, PAQR7, PARD3B, PARP8, PATL1, PAXBP1, PBX3, PCBD1, PCBD2, PCBP2, PCDH9, PCIF1, PCM1, PCNP, PCOLCE2, PDAP1, PDCD10, PDCD4, PDCD6IP, PDE3A, PDE5A, PDGFD, PDGFRL, PDK3, PDLIM1, PDLIM4, PDPK1, PDXDC1, PEDS1, PEPD, PERP, PFDN2, PFDN5, PFDN6, PGAP1, PGLYRP2, PHC3, PHF14, PHF20, PHF5A, PHIP, PHLDB2, PHTF2, PI15, PICALM, PIGP, PIK3C2A, PIK3CA, PIM2, PISD, PITHD1, PITPNB, PJA2, PKIG, PKM, PKP4, PLA2R1, PLAA, PLCXD3, PLD2, PLEK2, PLEKHA1, PLEKHA2, PLEKHA5, PLEKHA8, PLEKHF2, PLOD2, PLPP1, PLS1, PLXNB1, PNISR, PNN, PNPT1, POGLUT3, POLD3, POLE2, POLR1D, POLR2L, POMGNT1, POMP, POSTN, POT1, PPA1, PPARD, PPDPF, PPEF1, PPFIA1, PPFIA2, PPFIBP1, PPIB, PPIG, PPIP5K2, PPM1A, PPM1B, PPM1H, PPP1CC, PPP1R11, PPP1R12A, PPP2CA, PPP2R1B, PPP2R2A, PPP2R2B, PPP2R5C, PPP2R5E, PPP3CA, PPP4R3B, PPP6R3, PPWD1, PRDX4, PREB, PREP, PREPL, PRIM2, PRKAA2, PRKACA, PRKACB, PRKAG2, PRKAR2B, PRKCA, PRKX, PRMT1, PROCR, PRODH, PROS1, PRPF39, PRR13, PRRC2A, PRRC2C, PRRX1, PRRX2, PRSS23, PRTFDC1, PSEN1, PSIP1, PSMA2, PSMC6, PSME3, PSME4, PSMG4, PSTK, PTAR1, PTBP1, PTBP2, PTBP3, PTCH1, PTEN, PTGES3, PTGFR, PTMA, PTOV1, PTP4A1, PTPA, PTPN12, PTPN13, PTPN3, PTPN4, PTPRA, PTPRD, PTPRK, PTPRM, PTPRU, PTRH2, PTX3, PUM2, PWWP3B, PXN, QKI, QPCT, R3HDM1, RAB10, RAB11A, RAB13, RAB14, RAB18, RAB1A, RAB23, RAB27B, RAB38, RAB8B, RAC1, RAD18, RAD21, RAD50, RAI14, RAMP2, RANBP2, RANBP6, RANBP9, RAP1B, RAP2C, RAPGEF6, RAPH1, RARS1, RARS2, RASA1, RASA2, RASL11B, RB1CC1, RBBP6, RBBP7, RBBP8, RBM12, RBM14, RBM15, RBM25, RBM26, RBM34, RBM39, RBM47, RBM5, RBMS1, RBMS2, RBMX, RBPJ, RCAN1, RCAN2, RCHY1, RDX, REC8, RECQL, REEP3, RERE, RETREG1, REV3L, RFESD, RGCC, RGL1, RGN, RGS3, RGS5, RHBDL3, RHOB, RHOJ, RICTOR, RIDA, RIGI, RINT1, RIOK3, RLIG1, RMDN2, RMND5A, RNASEH2B, RNASEH2C, RND3, RNF13, RNF138, RNF14, RNF170, RNF220, RNF25, RNFT1, RNGTT, RNPC3, ROBO1, ROCK1, ROCK2, ROMO1, RPAP2, RPAP3, RPL10, RPL10A, RPL11, RPL13, RPL15, RPL17, RPL21, RPL22, RPL23, RPL23A, RPL24, RPL26, RPL26L1, RPL27, RPL27A, RPL28, RPL29, RPL30, RPL31, RPL32, RPL34, RPL35, RPL35A, RPL36A, RPL36AL, RPL37, RPL37A, RPL38, RPL39, RPL41, RPL7A, RPL9, RPLP0, RPLP1, RPP21, RPS10, RPS12, RPS15, RPS15A, RPS16, RPS17, RPS18, RPS19, RPS19BP1, RPS2, RPS21, RPS23, RPS24, RPS25, RPS26, RPS27A, RPS27L, RPS28, RPS29, RPS3, RPS3A, RPS6KA3, RPS7, RPS8, RRAS2, RSBN1, RSL24D1, RSPO3, RSRC2, RTN3, RTN4IP1, RUNX1T1, RYK, S100A14, S100A16, S100A4, S100B, S1PR1, SACM1L, SAFB, SALL4, SAMD4A, SAMD8, SAMTOR, SAR1A, SAT1, SATB1, SATB2, SBSN, SCAF11, SCARB1, SCFD1, SCML2, SCN1A, SCN3A, SCOC, SCP2, SCPEP1, SCRG1, SCUBE3, SCYL2, SDAD1, SDC1, SDC3, SDHAF4, SDHB, SEC11A, SEC11C, SEC24A, SEC61B, SEC61G, SEC62, SEC63, SEH1L, SELENOK, SELENOP, SELENOW, SEMA4B, SEMA6D, SENP3, SENP6, SENP7, SEPTIN3, SERF1A, SERF2, SERINC1, SERINC5, SERPINB5, SERPINE2, SERPINF1, SERPINI1, SERTAD1, SESN1, SF3A3, SF3B1, SF3B4, SF3B6, SFMBT1, SFR1, SFRP2, SFRP4, SGCD, SGCZ, SH2B3, SH3BGRL, SH3GLB1, SH3KBP1, SH3PXD2A, SHC1, SHISA2, SHTN1, SINHCAF, SIRT6, SIX5, SKA2, SKIC2, SKIC3, SKIL, SKP2, SLC12A9, SLC24A5, SLC25A3, SLC25A37, SLC27A4, SLC2A4RG, SLC35B2, SLC35B3, SLC35F5, SLC38A1, SLC38A2, SLC39A1, SLC39A10, SLC39A11, SLC39A6, SLC44A1, SLC44A2, SLC45A2, SLC52A1, SLC5A3, SLC6A1, SLC7A2, SLF1, SLMAP, SLN, SLTM, SMAD1, SMAD5, SMARCA1, SMARCA2, SMARCA4, SMARCA5, SMARCAD1, SMC2, SMC3, SMC4, SMC5, SMC6, SMDT1, SMG1, SMG9, SMIM8, SMPD2, SMTNL2, SMURF2, SMYD3, SNAP23, SNCAIP, SNRNP40, SNRPD3, SNRPE, SNRPF, SNRPG, SNUPN, SNW1, SNX10, SNX12, SNX14, SNX2, SNX4, SNX6, SOCS1, SOCS6, SON, SOX11, SOX4, SP3, SP6, SPA17, SPAG5, SPAG9, SPARCL1, SPART, SPAST, SPATS2L, SPC24, SPIN1, SPOCK2, SPOP, SPP1, SPRED1, SPTAN1, SPTLC1, SQLE, SQSTM1, SREK1, SRI, SRP14, SRPK1, SRRM1, SRRM2, SRRT, SRSF1, SRSF10, SRSF11, SRSF6, SRSF7, SS18, SS18L2, SSB, SSBP2, SSBP4, SSC5D, SSH2, ST14, ST8SIA4, STAG1, STAG2, STARD3NL, STAT2, STAT5B, STC1, STIM1, STIMATE, STK25, STK26, STOML2, STON1, STON2, STRIP1, STRN3, STT3A, STX10, STX8, STXBP3, SUGP2, SULF1, SUMF1, SUMO1, SUMO2, SUN1, SUN2, SUPT20H, SUPT4H1, SVBP, SWSAP1, SYF2, SYN2, SYNCRIP, SYT14, SYTL2, TAF13, TAGLN, TAGLN2, TAOK1, TARDBP, TARS1, TASOR, TAX1BP1, TAX1BP3, TBC1D1, TBC1D15, TBC1D19, TBC1D22A, TBC1D22B, TBL1X, TBL3, TBP, TBX3, TCAF1, TCEA1, TCEAL9, TCERG1, TCF12, TCF25, TCF4, TCF7L2, TCIM, TEAD1, TEK, TENT2, TENT5A, TET2, TEX261, TEX9, TFPI2, TFRC, TGFB1, TGFB1I1, TGFB2, TGFBR1, TGFBR2, TGIF1, THAP12, THBS1, THBS4, THOC1, THOC2, THOP1, TIA1, TIAL1, TIAM1, TIMM10, TIMM8B, TIPRL, TLE5, TLK1, TM2D1, TM2D2, TM4SF5, TM6SF1, TMA7, TMBIM4, TMED5, TMED9, TMEFF2, TMEM100, TMEM106B, TMEM117, TMEM123, TMEM126A, TMEM131, TMEM158, TMEM161A, TMEM167A, TMEM17, TMEM170A, TMEM184C, TMEM216, TMEM248, TMEM256, TMEM258, TMEM33, TMEM35B, TMEM38B, TMEM40, TMEM45A, TMEM47, TMEM50A, TMEM59L, TMEM87B, TMEM8B, TMEM9, TMOD3, TMPO, TMSB10, TMSB15A, TMUB1, TNFRSF1A, TNNC2, TNPO1, TNRC6A, TNRC6B, TNRC6C, TNS3, TOMM20, TOMM5, TOMM6, TOP2B, TOP6BL, TOPBP1, TOPORS, TOX3, TOX4, TP53I11, TP53I3, TPM1, TPM2, TPR, TPT1, TRA2A, TRA2B, TRAP1, TRAPPC5, TRDMT1, TRIAP1, TRIL, TRIM24, TRIM29, TRIM37, TRIO, TRIP12, TRIR, TRMT10C, TRMT11, TRPC1, TRPM7, TSC22D1, TSHZ2, TSPAN12, TSR3, TTC1, TTC14, TTC28, TTC3, TTI1, TUBB, TUBB4B, TUG1, TUSC2, TWF1, TXN, TXNDC12, TXNDC9, TXNL4A, TYMS, TYSND1, U2SURP, UACA, UBA2, UBA3, UBA52, UBA6, UBE2D2, UBE2D3, UBE2E2, UBE2E3, UBE2H, UBE2Q2, UBE2QL1, UBE2V2, UBE3A, UBE4A, UBR1, UBR3, UCHL1, UCHL5, UCK2, UFL1, UGCG, UHMK1, UNC119, UNC13D, UNC50, UPF3B, UQCC2, UQCC5, UQCR10, UQCRH, UQCRQ, URI1, USO1, USP1, USP24, USP33, USP47, USP48, USP8, UXT, VAC14, VAMP7, VAMP8, VBP1, VCAM1, VCAN, VCL, VDAC1, VEGFC, VEZT, VGLL3, VIM, VIRMA, VIT, VKORC1L1, VMA21, VMA22, VMP1, VPS26A, VPS29, VPS39, VPS4B, VPS54, VSNL1, WAC, WAPL, WASL, WBP1, WDR12, WDR26, WDR3, WDR43, WDR44, WDR45B, WDR91, WIF1, WLS, WNK2, WNT5A, WSB1, WTIP, WWP1, XPO1, XPO5, XPOT, XRCC4, XRN1, XTBD1, YBX3, YES1, YIPF1, YIPF2, YME1L1, YPEL5, YTHDC2, YTHDF3, ZBED5, ZBTB41, ZBTB44, ZC3H11A, ZC3H13, ZC3H14, ZCCHC10, ZCCHC17, ZCCHC8, ZDHHC14, ZFHX4, ZFP2, ZFP36L2, ZFX, ZFYVE16, ZHX1, ZKSCAN1, ZMAT3, ZMIZ1, ZMYM2, ZMYND11, ZNF133, ZNF146, ZNF148, ZNF219, ZNF277, ZNF280C, ZNF292, ZNF300, ZNF32, ZNF567, ZNF568, ZNF592, ZNF618, ZNF638, ZNF639, ZNF644, ZNF664, ZNF704, ZNF711, ZNF782, ZRANB2, ZSCAN12, ZSCAN21

Column: 12864_2017_3546_MOESM4_ESM.xlsx-diff_Pathway-genesymbol
Genes (589): ABCA1, ACADM, ACADSB, ACAT2, ACIN1, ACOX2, ACP5, ACSL3, ACSL5, ACTB, ACTG1, ADSL, AGA, AGPAT1, AHCY, AHCYL1, AHCYL2, ALCAM, AMD1, ANAPC1, ANAPC11, ANAPC13, AP1S1, AP2M1, AP3D1, APC, APH1A, APIP, APOA1, APPL1, ARAF, ARF6, ARHGAP5, ARPC1B, ARPC2, ARPC3, ARSA, ASAH1, ASH1L, ATF2, ATP2A2, ATP2B1, ATP2B4, ATP5F1C, ATP5F1E, ATP5ME, ATP5MG, ATP5PF, ATP5PO, ATP6V0A2, ATP6V1D, AUH, BAG1, BCKDHA, BIRC2, BMP4, BMPR1A, BMPR2, CA2, CACNB3, CADM1, CAMK2A, CAPN2, CASP3, CASP6, CCNA2, CCND3, CCNG1, CD164, CD81, CDC27, CDC5L, CDH1, CDH2, CDK4, CDK6, CDK7, CDKN1C, CHRD, CHRNA1, CIRSR, CKS1B, CLDN11, CLTA, CLTC, CNOT6L, CNOT7, CNTNAP2, COL12A1, COL14A1, COL1A1, COL1A2, COL2A1, COL3A1, COL4A1, COL4A4, COL5A1, COL5A3, COL9A1, COX15, COX17, COX5B, COX6B1, COX7B, COX7C, COXFA4, CPSF3, CPSF6, CREB5, CSNK1G3, CSNK2B, CSTF3, CTBP2, CTSK, CTSS, CTSZ, CUL1, CUL2, CXCL12, CXCL14, DAB2, DAD1, DAG1, DDIT3, DDOST, DDX46, DDX5, DHX15, DHX16, DKK1, DKK2, DLD, DNAJA1, DNAJC10, DNM1L, DNM3, DUSP5, E2F3, EEF1A1, EEF1A2, EFNB1, EFNB2, EGFR, EGLN1, EGLN3, EHMT1, EI24, EIF2AK2, EIF2S3, EIF3E, EIF4A2, EIF4E, EIF4G1, EIF5, EIF5B, ELK1, ELN, ELOB, ENAH, ENPP1, EPHA3, EPHA4, ERBB3, ETF1, EXOSC1, EZR, FABP4, FABP5, FABP7, FGD1, FGF13, FGFR2, FGFR3, FIP1L1, FLAD1, FLNB, FMR1, FN1, FOS, FRS2, FXR1, FZD1, FZD2, FZD4, FZD5, FZD7, FZD8, GABARAP, GABBR2, GADD45B, GEMIN6, GEMIN7, GJA1, GLG1, GLI2, GLI3, GLS, GNA12, GNA14, GNAI1, GNAI2, GNAI3, GNAS, GNB2, GNG11, GNG2, GOSR1, GSPT2, GUCY1B1, HBS1L, HERC1, HERC4, HIF1A, HLA-A, HLA-DMB, HNRNPA3, HNRNPK, HNRNPM, HPRT1, HSD11B2, HSP90AA1, HSP90B1, HSPA5, HSPA8, HSPA9, HSPG2, HSPH1, IBSP, ID1, IGF1, IGF1R, IGFBP3, IRS1, IRS2, ITCH, ITGA2, ITGA6, ITGAV, ITGB3, ITPR1, JUN, KCNMA1, KIF5C, KLHL9, KMT2C, KMT2E, KMT5B, KRAS, LAPTM5, LDHB, LDLR, LFNG, LPAR6, LPL, LRP6, LSM5, LSM6, MAD2L1, MAN1A2, MAOB, MAP2K2, MAP3K2, MAP3K3, MAP3K4, MAP4K3, MAPK14, MAPK3, MAPK7, MAT2B, MCCC2, MCEE, MCM7, ME1, MEF2C, MET, MKNK2, MMP14, MMP2, MPDZ, MRPL13, MSH2, MYL11, MYL9, MYLK, NAGA, NCAM1, NCBP2, NCK1, NCKAP1, NDUFA1, NDUFA5, NDUFB2, NDUFB4, NDUFB5, NDUFB7, NDUFB8, NDUFC1, NEU1, NFAT5, NFATC3, NFE2L2, NME2, NOTCH2, NOTCH3, NR3C1, NRXN1, NRXN3, NSD2, NSD3, NTRK2, NUDT2, NUDT21, NUP214, NUP37, NUP50, NUP54, NUP58, NUP93, ORC4, ORC6, PABPN1, PAIP1, PAK3, PAN3, PAPOLA, PATL1, PDCD6IP, PDE3A, PDE5A, PDGFD, PDPK1, PERP, PHF5A, PIK3CA, PKM, PLAA, PLD2, PLOD2, PLPP1, PLXNB1, PNN, PNPT1, POLD3, POLE2, POLR1D, POLR2L, PPA1, PPARD, PPM1A, PPM1B, PPP1CC, PPP1R12A, PPP2CA, PPP2R1B, PPP2R2A, PPP2R2B, PPP2R5C, PPP2R5E, PPP3CA, PREB, PRIM2, PRKAA2, PRKACA, PRKACB, PRKAR2B, PRKCA, PRKX, PSEN1, PTCH1, PTEN, PTGFR, PTPRM, PXN, RAB11A, RAB13, RAB23, RAB27B, RAC1, RAD21, RANBP2, RAP1B, RASA1, RASA2, RBM25, RBMX, RBPJ, RCHY1, RDX, RGS3, RICTOR, RNASEH2B, RNASEH2C, RNGTT, ROBO1, ROCK1, ROCK2, RPL10, RPL10A, RPL11, RPL13, RPL15, RPL17, RPL21, RPL22, RPL23, RPL23A, RPL24, RPL26, RPL26L1, RPL27, RPL27A, RPL28, RPL29, RPL30, RPL31, RPL32, RPL34, RPL35, RPL35A, RPL36A, RPL36AL, RPL37, RPL37A, RPL38, RPL39, RPL41, RPL7A, RPL9, RPLP0, RPLP1, RPP21, RPS10, RPS12, RPS15, RPS15A, RPS16, RPS17, RPS18, RPS19, RPS2, RPS21, RPS23, RPS24, RPS25, RPS26, RPS27A, RPS27L, RPS28, RPS29, RPS3, RPS3A, RPS6KA3, RPS7, RPS8, RRAS2, RSL24D1, RUNX1T1, S1PR1, SAR1A, SCARB1, SCN1A, SCP2, SDC1, SDC3, SDHB, SEC11A, SEC11C, SEC24A, SEC61B, SEC61G, SEC62, SEC63, SEH1L, SEMA4B, SEMA6D, SERPINB5, SESN1, SF3A3, SF3B1, SF3B4, SF3B6, SFRP2, SFRP4, SH2B3, SH3GLB1, SH3KBP1, SHC1, SKP2, SLC27A4, SLC38A1, SLC38A2, SLC6A1, SMAD1, SMAD5, SMC3, SMG1, SMPD2, SMURF2, SNAP23, SNRNP40, SNRPD3, SNRPE, SNRPF, SNRPG, SNUPN, SNW1, SOCS1, SPP1, SPTAN1, SPTLC1, SRP14, SRRM1, SRSF1, SRSF10, SRSF6, SRSF7, SSH2, STAG1, STAG2, STAT2, STAT5B, STT3A, STX10, STX8, SUMO1, SUMO2, TAOK1, TBL1X, TCERG1, TCF7L2, TFRC, TGFB1, TGFB2, TGFBR1, TGFBR2, THBS1, THBS4, THOC1, THOC2, TIAM1, TNFRSF1A, TNNC2, TP53I3, TPR, TRA2B, TRIP12, TRPC1, TUBB, TUBB4B, TXNL4A, U2SURP, UBA2, UBA3, UBA52, UBA6, UBE2D2, UBE2D3, UBE2E2, UBE2E3, UBE2H, UBE2Q2, UBE3A, UBE4A, UGCG, UPF3B, UQCR10, UQCRH, UQCRQ, USP8, VAMP7, VAMP8, VCAM1, VCAN, VCL, VDAC1, VEGFC, VPS4B, WASL, WIF1, WNT5A, WWP1, XPO1, XPO5, XPOT, XRN1, YBX3, YES1, ZFYVE16, ZMAT3

Column: 12864_2017_3546_MOESM5_ESM.xlsx-Sheet1-Unnamed_2
Genes (307): ACADM, ACOX2, ACP5, ACSL3, ACSL5, ACTB, ACTG1, ADSL, ALCAM, ANAPC1, ANAPC11, ANAPC13, APC, APH1A, APOA1, APPL1, ARAF, ARHGAP5, ARPC1B, ARPC2, ARPC3, ASH1L, ATF2, ATP2A2, ATP2B1, ATP2B4, BIRC2, BMP4, BMPR1A, BMPR2, CACNB3, CADM1, CAMK2A, CAPN2, CASP3, CASP6, CCNA2, CCND3, CCNG1, CD81, CDC27, CDH1, CDH2, CDK4, CDK6, CDK7, CDKN1C, CHRD, CHRNA1, CIRSR, CKS1B, CLDN11, CNTNAP2, COL1A1, COL1A2, COL2A1, COL3A1, COL4A1, COL4A4, COL5A1, COL5A3, CSNK1G3, CSNK2B, CTBP2, CUL1, CUL2, CXCL12, DAG1, DDIT3, DKK1, DKK2, DUSP5, E2F3, EFNB1, EFNB2, EGFR, EGLN1, EGLN3, EI24, EIF4E, ELK1, ELOB, ENAH, ENPP1, EPHA3, EPHA4, ERBB3, EZR, FABP4, FABP5, FABP7, FGD1, FGF13, FGFR2, FGFR3, FLAD1, FLNB, FN1, FOS, FZD1, FZD2, FZD4, FZD5, FZD7, FZD8, GABBR2, GADD45B, GJA1, GLG1, GLI2, GLI3, GNA12, GNA14, GNAI1, GNAI2, GNAI3, GNAS, GUCY1B1, HERC1, HERC4, HIF1A, HLA-A, HLA-DMB, HPRT1, HSP90AA1, HSP90B1, HSPA8, HSPG2, IBSP, ID1, IGF1, IGF1R, IGFBP3, ITCH, ITGA2, ITGA6, ITGAV, ITGB3, ITPR1, JUN, KLHL9, KRAS, LFNG, LPAR6, LPL, LRP6, MAD2L1, MAP2K2, MAP3K2, MAP3K3, MAP3K4, MAP4K3, MAPK14, MAPK3, MAPK7, MCM7, ME1, MEF2C, MET, MKNK2, MMP14, MMP2, MPDZ, MSH2, MYL11, MYL9, MYLK, NCAM1, NCK1, NCKAP1, NFAT5, NFATC3, NME2, NOTCH2, NOTCH3, NR3C1, NRXN1, NRXN3, NTRK2, NUDT2, ORC4, ORC6, PAK3, PDE3A, PDE5A, PDGFD, PDPK1, PERP, PIK3CA, PKM, PLD2, PLXNB1, PNPT1, POLD3, POLE2, POLR1D, POLR2L, PPARD, PPM1A, PPM1B, PPP1CC, PPP1R12A, PPP2CA, PPP2R1B, PPP2R2A, PPP2R2B, PPP2R5C, PPP2R5E, PPP3CA, PRIM2, PRKAA2, PRKACA, PRKACB, PRKAR2B, PRKCA, PRKX, PSEN1, PTCH1, PTEN, PTGFR, PTPRM, PXN, RAB13, RAB23, RAC1, RAD21, RAP1B, RASA1, RASA2, RBPJ, RCHY1, RDX, RGS3, RICTOR, ROBO1, ROCK1, ROCK2, RPS6KA3, RRAS2, RUNX1T1, S1PR1, SCP2, SDC1, SDC3, SEMA4B, SEMA6D, SERPINB5, SESN1, SFRP2, SFRP4, SHC1, SKP2, SLC27A4, SMAD1, SMAD5, SMC3, SMURF2, SNW1, SOCS1, SPP1, SPTAN1, SSH2, STAG1, STAG2, STAT5B, TAOK1, TBL1X, TCF7L2, TGFB1, TGFB2, TGFBR1, TGFBR2, THBS1, THBS4, TIAM1, TNFRSF1A, TNNC2, TP53I3, TPR, TRIP12, TRPC1, TUBB, TUBB4B, UBA2, UBA3, UBA6, UBE2D2, UBE2D3, UBE2E2, UBE2E3, UBE2H, UBE2Q2, UBE3A, UBE4A, VCAM1, VCAN, VCL, VDAC1, VEGFC, WASL, WIF1, WNT5A, WWP1, YBX3, YES1, ZFYVE16, ZMAT3
